Paper: PMC10588024
Source: Rummagene, which extracts columns of genes from supplementary tables. Genes are given as human symbols even where the study used another organism, and not in the table's order.

Column: 12902_2023_1478_MOESM1_ESM.docx-0-Gene_name
Caption: and PCR HRM (hybridization probe melting curve) for the search of the mitochondrial mutation m.**3**  Additional file 1: Table 3. List of genes and accessions
Genes (44): ABCC8, BLK, CACNA1D, CEL, CISD2, DNAJC3, DUT, EIF2AK3, FOXP3, GATA4, GATA6, GCK, GLIS3, HNF1A, HNF1B, HNF4A, IER3IP1, INS, KCNJ11, KCNQ1, KDM6A, KLF11, KMT2D, LRBA, MNX1, NEUROD1, NEUROG3, NKX2-2, PAX4, PAX6, PCBD1, PDX1, PLAGL1, PPP1R15B, PTF1A, RAP1A, RAP1B, RFX6, SIRT1, SLC19A2, SLC2A2, STARD10, STAT3, WFS1
